Paper: PMC11111920
Source: Rummagene, which extracts columns of genes from supplementary tables. Genes are given as human symbols even where the study used another organism, and not in the table's order.

Column: Table2.XLSX-Table_S1-Unnamed_2
Genes (80): LIF NGF CX3CL1 STAMBP MMP1 IL4 CDCP1 KITLG TNFRSF11B IL20RA CD40LG IL18R1 IL10RB EIF4EBP1 CCL3 IL20 IL17C CSF1 IL1A CCL25 CD5 LTA IL13 IL2RB ADA IL24 IL17A TNFSF10 FGF21 CCL4 CASP8 S100A12 FLT3LG TNFRSF9 GDNF OSM MMP10 TSLP CXCL1 IL12B IL6 CCL2 VEGFA CXCL9 FGF19 TNF IL10 CCL19 IL5 CCL28 TNFSF11 ARTN IL22RA1 TNFSF14 IL7 CD6 IL10RA FGF23 CXCL8 TGFA CCL7 TNFSF12 DNER IL2 AXIN1 CXCL11 HGF IFNG SULT1A1 FGF5 IL18 IL15RA CXCL6 IL33 CXCL10 CCL23 SLAMF1 CCL20 CXCL5 CD274

Column: Table2.XLSX-Table_S8-Table_S8_Genes_associated_with_SNPs_linked_to_Cystatin_D
Genes (37): CST8 NXT1 TAS2R8 TAS2R30 ELF5 NAPB TAS2R43 APIP TAS2R19 CSTL1 GZF1 PRR4 PRH1 TAS2R31 TAS2R42 TAS2R9 CST3 TAS2R10 PDHX CST9 CST2 TAS2R13 CAT GGTLC1 TAS2R50 PRH2 SYNDIG1 TAS2R46 PRB3 CST9L CST5 TAS2R20 CST11 CA12 CST1 TAS2R14 CST4

Column: Table2.XLSX-Table_S9-Table_S9_Genes_associated_with_SNPs_linked_to_FGF21
Genes (14): BCL7B PPM1G NTN5 GCKR FZD9 TBL2 FUT1 SNX17 ZNF513 SLC38A4 EIF2B4 MLXIPL FGF21 BAZ1B
